Gene lists read by software from the paper's tables and supplementary files (Rummagene). Names were converted to human gene symbols, whatever the organism studied; row order is not kept.

Genes (25): MAPK12, EPHA4, CAMK2D, PAK1, FGFR2, MAPK7, PAK4, FGFR3, CAMK2B, MAPK1, CDK16, EPHA3, MAPK11, FES, EPHA8, EPHA2, MAPK13, CAMK2A, FGFR4, MAP2K1, EPHB1, MAPK14, FGFR1, EPHB2, BRAF
Column: 41467_2026_78509_MOESM4_ESM.xlsx-Kinases_Literature_282-kinase

Paper: PMC13793616
